Paper: PMC10182081
Source: Rummagene, which extracts columns of genes from supplementary tables. Genes are given as human symbols even where the study used another organism, and not in the table's order.

Column: 41598_2023_34909_MOESM11_ESM.xlsx-补充表1-gene
Caption: and molecular function (MF) of GO, and the top 20 pathways in KEGG (Fig. **S1**)  Supplementary Information 11
Genes (120): ABCA1, ACHE, ACTA1, ADCY5, ADCYAP1, ADRB1, AGER, ALKBH2, ANK2, ANXA5, APOE, AR, ASS1, ATP1A3, BCHE, BCL2L11, BDNF, BMP2, CACNA1C, CALM1, CALM3, CAMK2G, CAPN3, CASP1, CASP2, CCND1, CDK2, CHEK1, CRH, CRYAB, CSF1, CYGB, DDAH2, DECR1, DHCR24, EDNRA, EEF1A1, EGFR, ELN, FAAH, FANCD2, FN1, G3BP2, GPX1, GPX3, GPX7, GSTP1, GUCY1B1, HIF1A, HRH2, HSD17B10, HTR2A, IDH1, IKBKB, IL6, ITPR1, KCNMA1, MANF, MAP2K1, MAP2K4, MAP3K1, MAPK10, MAPK11, MAPK13, MAPK3, MAPK8IP1, MAPK9, MAPKAPK2, MAPKAPK3, MCL1, MMP2, MUC1, MYC, NCF2, NFKBIA, NGB, NOS1, NOS1AP, NOTCH1, NPM1, NPY, NUDT1, ODC1, OXR1, PCNA, PDIA2, PON2, PRDX4, PRKAA2, PRKCB, PRKCD, PRKCG, PRKCZ, PRKD1, PRKD2, PRKN, PRNP, PRODH, PTK2B, PTPN3, QDPR, RELA, RPS27A, RPS6KA4, RYR2, SCARA3, SELENON, SERPINF1, SLC25A1, SLC25A4, SNAP25, SNCA, SST, TAC1, TP53, TP53INP1, TRPM2, TXNIP, UCP2, VIP
